Source: Rummagene, which extracts columns of genes from supplementary tables. Genes are given as human symbols even where the study used another organism, and not in the table's order.

Genes (14): GABRR2 GABRA3 GABRQ GABRP GABRD GABRB2 GABRB1 GABRG3 GABRE GABRG2 GABRR1 GABRA2 GABRA4 GABRB3
Column: ol-20-01-0275.nxml--Gene
Caption: adjusted P=0.005, HR=1.833, 95% CI 1.196–2.810 and adjusted P=0.034, HR=1.578, 95% CI 1.036–2.405, respectively; **Table III**  Prognostic survival analysis according to high or low expression of γ-aminobutyric acid type A receptor family genes in 438 patients with colon adenocarcinomaGABRA2LowHighGABRA3GABRA4GABRB1GABRB2GABRB3GABRG2GABRG3GABRDGABREGABRPGABRQGABRR1GABRR2

Paper: PMC7286117
